Paper: PMC6085491
Gene lists read by software from the paper's tables and supplementary files (Rummagene). Names were converted to human gene symbols, whatever the organism studied; row order is not kept.

Column: Data_Sheet_1.DOCX-0-Gene
Caption: development of the brain, the eye, the vascular system, and the heart (Supplementary Table **S1**)  Click here for additional data file
Genes (6): SMARCB1, ARID1A, SOX11, SMARCA4, ARID2, ARID1B

Column: fnmol-11-00252.nxml--Gene
Caption: Table **2**  Haploinsufficiency scores and constraint metrics of SSRIDD genes∗ARID1AARID1BARID2Group averageSMARCA2SMARCA4SMARCB1SMARCE1SOX11DPF2
Genes (9): ARID1A, SMARCE1, SMARCA4, SMARCA2, SMARCB1, ARID1B, ARID2, DPF2, SOX11
